Paper: PMC12745443
Gene lists read by software from the paper's tables and supplementary files (Rummagene). Names were converted to human gene symbols, whatever the organism studied; row order is not kept.

Column: Table2.xlsx-Supplementary_Material-Gene
Genes (142): ABCG2, ACSL1, ACSL4, ADH1A, ADH1B, ADRA1A, ADRA1B, ADRA1D, ADRA2C, ADRB1, ADRB2, ALAD, ALOX12, ALOX5, AMY2A, APP, AR, BAX, C5AR1, CA2, CALM1, CASP3, CAT, CCNA2, CDK2, CDK4, CDKN2A, CHEK1, CHI3L1, CHRM1, CHRM2, CHRM3, CHRNA2, CHRNA7, COL1A1, COL3A1, CRP, CTNNA1, CTNNB1, CYP1A2, CYP2B6, CYP2E1, DAO, DIO1, DPP4, DRD1, DRD2, DRD5, ELANE, ESR1, ESR2, F11R, F2, F7, FCER2, FOS, FOSL2, G6PC1, GABBR1, GABRA1, GABRA2, GABRA3, GABRA5, GABRA6, GAS6, GJA1, GLUL, GSK3B, GSTP1, HADHA, HAS2, HERC5, HK1, HMGCR, HSD11B2, HTR1A, HTR2A, HTR2C, IL1B, IL6, INS, ITGB2, JAK2, JUN, JUP, KCNH2, KCNMA1, KDR, LACTB, LCT, LTA4H, LYZ, MAOB, MAPK14, MGAM, MT2A, MTHFR, NCOA1, NCOA2, NFKBIA, NOS2, NQO1, NR1I3, NR3C2, PARP4, PDE3A, PGR, PIK3CG, PIM1, PKIA, PLA2G2E, POR, PPARG, PPP3CA, PRKACA, PRKCB, PRSS1, PRSS3, PTEN, PTGS1, PTGS2, PTPN1, RELA, RXRA, SCN5A, SELE, SLC2A1, SLC6A2, SLC6A3, SLC6A4, SOD1, SREBF1, SREBF2, SULT1E1, TBXA2R, TGFB1, TNF, TOP2A, TYR, VCAM1, VEGFA, XDH
